Source: Rummagene, which extracts columns of genes from supplementary tables. Genes are given as human symbols even where the study used another organism, and not in the table's order.

Genes (110): ABCA1, ABCB11, ACSL5, ADAM19, ADAM29, ADAMTS18, ADAMTS20, ADAMTSL3, ADARB2, ADGRG4, AKAP12, AKAP6, ARHGEF10, ATP11A, ATP13A1, ATP13A5, CACNA2D3, CD109, CHL1, CLSTN2, CNTN4, COL3A1, CPAMD8, CSMD3, DPP10, DSCAML1, DTNB, EDRF1, EPHA3, EPHB6, EYA4, F8, FBN2, FLNC, FN1, GALNS, GLI3, GPR158, GRID1, GRM1, GSE1, GUCY1A2, H1-5, HAPLN1, IGFBP3, IGSF22, IRS4, ITGAE, KATNIP, KCNQ5, LAMA1, LCN9, LGR6, LMO7, MAP1B, MAP2, MAPK8IP2, MCM3AP, MKRN3, MMP2, MYO18B, MYO5C, NAV3, NEXMIF, NOS3, NPAP1, NTNG1, NUP210, OBI1, OR51E1, P2RX7, PCDH11X, PKNOX1, PLB1, PLCG2, PRDM9, PRKD1, PRUNE2, PTPRD, PTPRS, PTPRU, RASGRF2, ROBO1, SCN3B, SEMA3D, SH3TC1, SHANK1, SLC22A15, SLC29A1, SMAD2, SMAD3, SMTN, SORL1, SRSF6, STAB1, TAF2, TBX22, TCERG1L, TCF7L2, TGFBR2, TGM3, TIAM1, TNN, UBR5, UHRF2, UNC79, UQCRC2, VRTN, ZNF442, ZNF521
Column: gkn482_nar-00290-met-s-2008-File005.xls-colon_wood_et_al-ensembl_id
Caption: [Supplementary Data]

Genes (114): ABCA1, ABCB11, ACSL5, ADAM19, ADAM29, ADAMTS18, ADAMTS20, ADAMTSL3, ADARB2, ADGRG4, AKAP12, AKAP6, ARHGEF10, ATP11A, ATP13A1, ATP13A5, CACNA2D3, CD109, CHL1, CLSTN2, CNTN4, COL3A1, CPAMD8, CSMD3, CUX1, DPP10, DSCAML1, DTNB, EDRF1, EPHA3, EPHB6, ERCC6, EYA4, F8, FBN2, FLNC, FN1, GALNS, GLI3, GPR158, GRID1, GRM1, GSE1, GUCY1A2, H1-5, HAPLN1, IGFBP3, IGSF22, IRS4, ITGAE, KATNIP, KCNQ5, LAMA1, LCN9, LGR6, LMO7, MAP1B, MAP2, MAPK8IP2, MCM3AP, MKRN3, MMP2, MYO18B, MYO19, MYO5C, NAV3, NEXMIF, NOS3, NPAP1, NTNG1, NUP210, OBI1, OR51E1, P2RX7, PCDH11X, PKNOX1, PLB1, PLCG2, PRDM9, PRKD1, PRUNE2, PTPRD, PTPRS, PTPRU, RASGRF2, ROBO1, SCN3B, SEMA3D, SH3TC1, SHANK1, SLC22A15, SLC29A1, SMAD2, SMAD3, SMTN, SORL1, SRSF6, STAB1, TAF2, TBX22, TCERG1L, TCF7L2, TGFBR2, TGM3, TIAM1, TLR9, TNN, UBR5, UHRF2, UNC79, UQCRC2, VRTN, ZNF442, ZNF521
Column: gkn482_nar-00290-met-s-2008-File005.xls-colon_wood_et_al-symbol
Caption: [Supplementary Data]

Genes (115): ABCA3, ABCB8, ACADM, ACAP1, ADAM12, AGAP2, AMFR, AOC1, APC2, ARFGEF2, ARHGAP25, ATN1, ATP8B1, BGN, CACNA1F, CATSPERB, CDH20, CHD5, CLCN3, CLUH, CNNM4, CNTN3, CNTN6, COL11A1, COL19A1, COL7A1, CPAMD8, CRYBG1, CSPP1, CTIF, CYP1A1, DBN1, DPAGT1, DPYD, EPG5, FAM171B, FLNA, FLNB, FLNC, FREM1, FSCB, GAB1, GALNT5, GGA1, GLI1, GRIN2D, GSN, HDAC4, HDLBP, HOXA3, ICAM5, INHBE, JKAMP, KDM5B, KEAP1, KIF14, KPNA5, LAMA1, LRBA, LRRC7, LRRFIP1, MAGEE1, MAPKBP1, MRE11, MTUS2, MYH1, MYO18B, MYO1G, NCOA6, NUP133, OTOF, PCDHB15, PDCD11, PLD2, PLEKHA8, PPM1E, PRP4K, PRPS1, RAPH1, RASAL2, RFX2, RGL1, RIMS2, RP1L1, RPGRIP1, SEMA5B, SEPHS2, SIX4, SLC6A3, SLC8A3, SLC9C1, SORL1, SP110, SPTAN1, STARD8, SULF2, SZT2, TACC2, TAF1, TDRD6, TECTA, TG, THBS3, TIMELESS, TLN1, TMEM123, TMPRSS6, TRIOBP, VEPH1, XDH, XIRP1, ZFP64, ZFYVE26, ZNF569, ZNF646
Column: gkn482_nar-00290-met-s-2008-File005.xls-breast_wood_et_al-ensembl_id
Caption: [Supplementary Data]

Genes (113): ABCA3, ABCB8, ACADM, ACAP1, ADAM12, AGAP2, AMFR, APC2, ARFGEF2, ARHGAP25, ASL, ATN1, ATP8B1, BGN, CACNA1F, CATSPERB, CDH20, CHD5, CLCN3, CNNM4, CNTN3, CNTN6, COL11A1, COL19A1, COL7A1, CPAMD8, CSPP1, CTIF, CYP1A1, DBN1, DPAGT1, DPYD, EPG5, FAM171B, FLNA, FLNB, FLNC, FREM1, FSCB, GAB1, GALNT5, GGA1, GLI1, GRIN2D, GSN, HDAC4, HDLBP, HOXA3, ICAM5, INHBE, JKAMP, KDM5B, KEAP1, KIF14, KPNA5, LAMA1, LRBA, LRRC7, LRRFIP1, MAGEE1, MAPKBP1, MRE11, MTUS2, MYH1, MYO18B, MYO1G, NCOA6, NUP133, OTOF, PCDHB15, PDCD11, PLD2, PLEKHA8, PPM1E, PRP4K, PRPS1, RAPH1, RASAL2, RFX2, RGL1, RIMS2, RP1L1, RPGRIP1, SEMA5B, SEPHS2, SIX4, SLC6A3, SLC8A3, SLC9C1, SORL1, SP110, SPTAN1, STARD8, SULF2, SZT2, TACC2, TAF1, TDRD6, TECTA, TG, THBS3, TIMELESS, TLN1, TMEM123, TMPRSS6, TRIOBP, VEPH1, XDH, XIRP1, ZFP64, ZFYVE26, ZNF569, ZNF646
Column: gkn482_nar-00290-met-s-2008-File005.xls-breast_wood_et_al-symbol
Caption: [Supplementary Data]

Paper: PMC2566894
